Paper: PMC7007300
Gene lists read by software from the paper's tables and supplementary files (Rummagene). Names were converted to human gene symbols, whatever the organism studied; row order is not kept.

Column: EMS85023.nxml--Gene
Caption: in our analysis of all trio data, where we observed one additional missense-damaging DNV (**Table 2**)  Neurodevelopmental disorder genes with at least 1 LoF or missense-damaging de novo variant observed in schizophrenia. Enrichment P values were generated using a one-sided Poisson test from the analysis of all schizophrenia trios (n = 3,444). LoF = loss-of-function; DNV = de novo variant; Missdam = missense-damaging (MPC score ≥ 2). * indicate p values which survive correction for 159 neurodevelopmental disorder genes and three mutation classes (LoF, missense-damaging and LoF plus missense-damaging)MissdamSLC6A1SCN2ASMARCC2PUF60MED13LDEAF1TRIOCHD8CHD4KMT2CPTENGNAO1TEKAUTS2CSNK2A1POGZNACC1KDM5BTLK2KDM6BGRIN2BSYNGAP1
Genes (22): AUTS2, CHD4, CHD8, CSNK2A1, DEAF1, GNAO1, GRIN2B, KDM5B, KDM6B, KMT2C, MED13L, NACC1, POGZ, PTEN, PUF60, SCN2A, SLC6A1, SMARCC2, SYNGAP1, TEK, TLK2, TRIO
